Paper: PMC2814299
Gene lists read by software from the paper's tables and supplementary files (Rummagene). Names were converted to human gene symbols, whatever the organism studied; row order is not kept.

Column: v1.xml-TABLE_2-Gene
Genes (12): RASSF1, BRCA1, BRCA2, PEG3, DPH1, OPCML, TP53, PTEN, SPARC, WWOX, ARL11, DLEC1

Column: v1.xml-TABLE_3-Gene
Genes (14): CCNE1, ERBB2, KRAS, PIK3R1, MECOM, AURKA, FGF1, RAB25, NOTCH3, EIF5A2, MYC, PIK3CA, AKT2, PRKCI
